Gene lists read by software from the paper's tables and supplementary files (Rummagene). Names were converted to human gene symbols, whatever the organism studied; row order is not kept.

Genes (213): COXFA4L3, LCN2, DCN, LAX1, SIT1, CST7, FCRLA, FCN1, GZMB, CIITA, PTGDR, ST6GALNAC1, PTGER2, P2RY10, TBX21, IL18, FCRL1, GPR171, CD48, SLAMF7, KCNA3, ATP1A3, TMIGD2, CRHBP, XCR1, IL10RA, ITM2A, ITK, BIN2, SPP1, PLCB2, HCLS1, NCKAP1L, GZMH, CAMK4, OTOG, WDFY4, PI16, SLAMF1, CXCR6, PLD4, IL7R, NKG7, WAS, PHACTR3, LCK, CLEC10A, IPCEF1, PRKAR2B, RHOH, CLEC12A, ACKR1, CD40LG, RYR1, TDO2, PDCD1LG2, GPR174, MAL, RASAL3, PDZRN3, SPN, GABRP, TSPAN32, CYTIP, TNFRSF17, NTRK2, OMG, FLT3, JCHAIN, CD6, CD3E, HGFAC, IFI44L, RUNX2, PRR33, CD69, TCL1A, HTRA4, CD74, NIBAN3, C16orf54, PDZD4, CEACAM4, FCRL6, FYB1, PYHIN1, SIDT1, C11orf21, NRROS, LILRB5, RTN1, P2RX1, SH2D1A, CD8A, ZAP70, CXorf65, APBA2, CD247, BLK, OGN, LILRA4, SELP, CCR2, RIPOR2, UBASH3A, C11orf96, ZBP1, GPR18, CCBE1, RGS18, TTC16, CD3G, LCP1, NME8, SHISAL1, SIGLEC8, TNFSF8, PMAIP1, IL16, TAGAP, FGL2, PHLDA2, KIAA1755, MPEG1, APOBEC3H, SLAMF6, MLC1, GFRA2, BMP5, SAMD3, ATP2A3, GZMK, GZMA, INMT, TRAF3IP3, FCN3, DAPP1, ABI3BP, SLC1A5, IL12RB1, CD226, ICAM3, IL21R, HLA-DOA, TESPA1, SVEP1, GLT6D1, BEND4, IGLL5, ACAP1, CFHR3, TRAT1, GIMAP1, RTP5, LGR6, KRT27, EOMES, C9, CD79A, CXCR3, FAM78A, IL18RAP, OMD, ZNF831, CD5, S1PR4, NLRC3, RCAN2, CD4, RSPO2, TIFAB, CLEC4E, SPIC, MS4A7, GALNT17, LY9, CARD11, HLA-DPA1, FCER1A, SAMD9L, CYP3A4, TIMD4, CD70, LMNTD1, CD8B, B3GALT2, PADI2, THEMIS, PRF1, PRKCQ, OLFM1, CCR5, MAP4K1, PDZRN4, PIK3R5, KLRD1, KLRB1, PCDH7, C7, CD96, CFP, KLRK1, ASB2, CLEC9A, CCR7, RNF43, BTLA, SDS, MS4A1, CD5L, ARHGAP15, SHISA3, FUT6
Column: aging-12-103943-s002..docx-0-gene
Caption: the 1195 DEGs, 214 predicted poor or good disease-free survival in the log-rank test (**Supplementary File 1**)

Paper: PMC7695391
